Paper: PMC8054526
Source: Rummagene, which extracts columns of genes from supplementary tables. Genes are given as human symbols even where the study used another organism, and not in the table's order.

Column: mmc1.xlsx-Supplementary_Table_1A-Reference_publication
Caption: Supplementary Data 1
Genes (28): RND1 NUAK1 TSC22D3 SLC19A2 PER1 KLF9 NT5DC3 DUSP1 THBD SGK1 MAFK SRGN LURAP1L GSN ID2 BAG3 CCL2 PER2 KLF4 IER2 GADD45A ZC3H12A ENC1 B3GNT5 PDK4 TGFBR1 PLK2 SYBU

Column: mmc1.xlsx-Supplementary_Table_1B-Reference_publication
Caption: Supplementary Data 1
Genes (35): ADAR XAF1 ZFP36L2 IFI44 SLC25A6 ETS1 STAT1 TSC22D3 IFI27 PABPC1 S100A8 EEF2 IFI44L TXNIP OAS2 AHNAK ISG15 HLA-B S100A9 FOS NFKBIA IFIT3 HLA-DQB1 EEF1A1 HLA-DRB1 IFI6 CD74 HLA-E OAS3 DUSP1 EIF4B MX1 TPT1 HLA-DPB1 VCAN

Column: mmc1.xlsx-Supplementary_Table_1E-Antigen
Caption: Supplementary Data 1
Genes (13): YAP1 BRD4 FOXA2 CEBPB NR3C1 GATA3 TBP TEAD4 HSF1 EP300 FOXA1 NKX2-1 GRHL2

Column: mmc1.xlsx-Supplementary_Table_1G-Reference_publication
Caption: Supplementary Data 1
Genes (21): THBD KLF9 GADD45A SLC19A2 CCL2 SGK1 PER2 TGFBR1 NT5DC3 PER1 TSC22D3 XAF1 GSN TXNIP SYBU DUSP1 PDK4 BAG3 LURAP1L KLF4 FOS
